Paper: PMC10168696 (part 2 of 2)
Source: Rummagene, which extracts columns of genes from supplementary tables. Genes are given as human symbols even where the study used another organism, and not in the table's order.

Column: elife-81370-supp5.xlsx-both_up-Unnamed_0
Caption: phenotype to lower expression, as was evident in cord (Figure 3G, H, Table 2, **Supplementary file 5**)  Environmental driven gene expression and rescue with concordance and discordance (multi-tabulated excel): Table included (n = 6): cord, flow, up in both, down in both, up in cord, down in flow, down in cord, up in flow
Genes (627): ABCG1, ACACB, ACKR3, ACKR4, ACP5, ACSL5, ACTA2, ADAM8, ADAMTS1, ADAMTS15, ADAMTSL4, ADARB1, ADCY4, ADD1, ADPRH, AFTPH, AGPAT4, AHCYL2, AHDC1, AHNAK2, AK9, AKAP13, ALDH1A2, ALDH2, ALDH3A2, ALPL, ALS2CL, AMIGO1, AMY2B, ANAPC16, ANK1, ANKRD26, ANKRD33B, AOC3, AOPEP, AP1G2, APOL1, APOL3, APOL6, AQP1, ARHGAP31, ARHGAP4, ARHGEF3, ARHGEF40, ARL4A, ARL4C, ARL4D, ASAP3, ASS1, ATL1, ATP2A3, ATP8A1, ATP8B2, ATXN3, AVIL, AVPI1, B3GNT7, B3GNT8, BAIAP2, BATF2, BCAM, BCL3, BCL6, BCL9L, BFSP1, BGN, BMAL1, BMPER, BSN, C11orf71, C11orf96, C14orf93, C1orf115, C1orf21, C2CD5, CADPS2, CALCOCO2, CALCRL, CALHM2, CAMK1D, CAMKK1, CAMLG, CARD10, CARHSP1, CASK, CASKIN2, CC2D2B, CCDC159, CCDC66, CCDC68, CCDC69, CCM2L, CD14, CD58, CD74, CD79B, CDC42EP4, CDH11, CDH22, CDH24, CDKN2D, CDON, CEBPD, CEMIP, CEMIP2, CEP112, CEP350, CEP85L, CFLAR, CFP, CGNL1, CHD9, CHN1, CKB, CLDN15, CLIC2, CLK4, CLSTN3, CMKLR1, CNKSR3, CNNM2, COBLL1, COL23A1, COL8A2, COL9A3, COQ8A, COX7A1, CPAMD8, CPE, CPNE8, CRACDL, CRBN, CREBRF, CRISPLD2, CROT, CRTAC1, CSF2RB, CTSH, CTTNBP2NL, CXXC5, CYB5R5, CYP1B1, CYP2U1, CYYR1, DDIT4, DENND2A, DENND2D, DHH, DLG4, DLL1, DMXL2, DNAI4, DNAJC1, DNAJC21, DNASE1L1, DNHD1, DNM3, DOK4, DOK5, DRC3, DSTN, DTX3L, DUSP1, DUSP3, DUSP5, DYNC2H1, DYNLT5, EFR3B, EHBP1L1, ELF1, ELMO1, ELMO2, ELN, EMP3, ENDOD1, ENSA, ENTPD1, EPAS1, EPB41L1, EPB41L4A, EPHB4, EPHX1, ERO1B, ESYT2, ETS2, EVA1C, EXOC3L2, F2RL3, FAM107A, FAM124A, FAM167B, FAS, FBF1, FBLN2, FBN1, FBXO3, FBXW7, FCHO2, FGD6, FGF18, FGF2, FGFR3, FGR, FHDC1, FHIP1B, FILIP1L, FLI1, FLOT1, FLVCR2, FMOD, FNIP2, FOXP1, FOXS1, FRY, FXYD6, G0S2, GABBR1, GABPA, GABPB2, GBP3, GCH1, GDF3, GDPD5, GHR, GJA5, GJC2, GLIS2, GLIS3, GLUL, GNA14, GNAZ, GPD1L, GPER1, GPNMB, GPR162, GRAMD4, GSDMB, GSE1, GSN, GUK1, HAPLN1, HAUS7, HCFC2, HCN3, HEATR5B, HECA, HECTD2, HEG1, HIBCH, HIF3A, HIP1, HSD17B12, HSPA12B, HSPA1A, HSPA1B, HSPB8, HVCN1, HYAL1, HYAL2, IFI27, IFIT2, IFIT3, IFT140, IGFBP5, IGSF9B, IL10RA, IL18BP, IL1R1, IL33, INPP5K, INSIG1, INSR, IPCEF1, IQCE, IRAK3, IRAK4, IRF9, ISCU, ISG20, ISYNA1, ITGA1, ITGA3, ITGA9, ITGB4, ITPR1, ITPRIP, JAG1, JAK2, JPH4, KANK3, KANSL1L, KAT2A, KAT2B, KCND1, KCNJ12, KCNN3, KCNN4, KCTD12, KIAA0825, KICS2, KLF11, KLF2, KLF4, KLF8, KLF9, KLRD1, KMT2E, KRAS, L3MBTL1, LAT2, LGALS3, LGALS9, LGALSL, LHX6, LIMS2, LLGL2, LMBRD2, LNPEP, LPCAT4, LRP11, LRP4, LRRC1, LRRC28, LRRC37B, LRRC75A, LYNX1, LYST, MAGI2, MALT1, MAP3K1, MAP3K12, MBOAT1, MCF2L, MCPH1, MDGA1, MEDAG, MEF2A, MINDY1, MKNK2, MMP24, MMRN2, MN1, MOB2, MOK, MPP7, MPZL2, MR1, MRAS, MROH6, MSRB3, MST1, MTERF2, MTMR11, MTURN, MYO7B, MYOM3, NAB1, NADK, NAP1L2, NCOA3, NDRG1, NDRG4, NEK1, NEO1, NET1, NFAT5, NFE2L2, NFKBIA, NFYC, NHERF2, NHSL2, NHSL3, NIPAL3, NLRP1, NOS3, NOSTRIN, NOVA2, NPAS2, NPEPPS, NPR1, NPTXR, NR1D1, NR2F2, NR3C1, NR4A1, NRG3, NTN1, NXF1, OAS1, OAS2, OGDH, OMA1, OSBPL1A, OSMR, PAG1, PALM, PAPPA, PARD6A, PARM1, PARP9, PBX1, PCDH7, PCDHGC3, PCGF2, PDLIM4, PER1, PGAP1, PGM5, PHOSPHO1, PIK3C2B, PIK3R3, PLA1A, PLA2G6, PLAC9, PLBD1, PLCB4, PLCD3, PLCD4, PLCG2, PLEC, PLEKHA6, PLEKHG3, PLPP1, PLPP3, PLVAP, PMEPA1, PML, POF1B, POGLUT1, POLR3GL, PPFIBP2, PPM1D, PPM1L, PPP1R14A, PREPL, PRICKLE1, PRKAA2, PRKCZ, PROCR, PROX1, PRR5, PRSS35, PSMB9, PTGS1, PTHLH, PTPN12, PTPN13, PTPN6, PTPRB, PTPRG, PTPRJ, PXK, RAB27A, RAB29, RAB6B, RAMP2, RAPGEF4, RAPGEF5, RARG, RASGEF1B, RASSF3, RASSF5, RASSF9, RBMS2, RBPMS, RECK, RFX1, RFX3, RGS11, RGS2, RHOU, RIN1, RIN3, RNASE1, RNF125, RNPC3, RPAP2, RYBP, S100A4, SCUBE3, SDSL, SEC11C, SELPLG, SEMA3F, SEMA6A, SERPINB1, SERPINE2, SESN3, SETDB2, SGMS1, SGMS2, SH3BGRL2, SH3BP2, SH3KBP1, SHANK3, SHE, SIGIRR, SIK3, SIRT5, SLC12A6, SLC12A7, SLC16A2, SLC22A4, SLC25A37, SLC2A3, SLC49A4, SLC5A3, SLC68A1, SLC8B1, SLCO2A1, SLK, SMAD9, SMIM10, SMPDL3B, SNCG, SNTB2, SNX25, SOCS5, SOX13, SP1, SPAG9, SPATA13, SPSB2, SPTAN1, SPTBN1, SRL, SRSF8, ST6GALNAC1, ST8SIA6, STARD8, STAT6, STIM2, STING1, STMN3, STOM, STOX2, STPG1, STXBP1, SULF1, SYNC, SYNE1, SYNE3, SYNGAP1, SYNJ1, SYNPO, SYTL2, SYTL4, TAF8, TANC2, TAP1, TBC1D10A, TBC1D2, TBC1D32, TCEAL1, TCF7L2, TCN2, TEK, TENT5C, TFEB, TGFBR3, TGM2, THADA, THRB, THY1, TIMP1, TLE1, TLR3, TLR5, TMBIM1, TMEM205, TMEM273, TMEM38A, TMOD1, TMT1A, TMTC1, TNRC6B, TNS1, TNS2, TNXB, TOB1, TPCN1, TPST2, TRIM2, TRIOBP, TSC2, TSC22D1, TSC22D3, TTC7A, TTLL11, TUBE1, TXNIP, UBL3, UGP2, ULK1, UNC13D, VANGL1, VASN, VEGFA, VGLL4, VSIR, VSTM4, WBP1, WDSUB1, WNK1, WNT2B, XAF1, YBX3, ZBTB38, ZBTB46, ZC3H8, ZCCHC24, ZDHHC17, ZFAND2B, ZFHX2, ZFP36L1, ZMIZ1, ZNF181, ZNF182, ZNF326, ZNF385A, ZNF423, ZNF467, ZNF546, ZNF655, ZNF81, ZNF844, ZNFX1

Column: elife-81370-supp5.xlsx-both_down-Unnamed_0
Genes (1025): AACS, ABCA4, ABCA5, ABCA6, ABCA9, ABCB9, ABT1, ACBD6, ACO1, ACOT9, ACSS1, ACTB, ACTG1, ADAM9, ADAMTS7, ADD3, ADGRL4, ADO, ADPRS, ADRM1, AGFG2, AGPAT3, AGPAT5, AGPS, AK5, AKAP12, ALKBH5, ANAPC11, ANAPC5, ANGPT2, ANGPTL2, ANKRD1, ANKRD52, ANKS6, ANO7, AP1B1, APBA2, APBB2, APEH, APH1B, APLN, APLP2, APMAP, ARCN1, AREL1, ARF4, ARFGAP1, ARFIP2, ARHGAP18, ARHGAP19, ARHGAP24, ARHGAP29, ARHGDIA, ARHGDIB, ARHGEF28, ARL16, ARPC3, ARPC4, ARSJ, ASB1, ASF1B, ASPH, ATAD3A, ATAD5, ATF4, ATG4D, ATP6V1A, ATXN7L3, AURKAIP1, AVL9, B3GALT6, B4GALNT4, B4GALT2, B4GALT7, BAIAP3, BASP1, BCAP29, BCAR1, BCKDK, BDH1, BEND3, BEX3, BICD2, BLOC1S4, BNIP3, BPHL, BRIP1, BTG3, BZW2, C19orf47, C1orf159, C1orf35, C20orf204, C21orf58, C6orf62, CACTIN, CALM3, CAMK2N1, CAP1, CARD19, CASP6, CAV1, CAVIN4, CBARP, CBFB, CBL, CBX1, CBX2, CBX8, CCAR2, CCDC188, CCDC71, CCDC71L, CCDC85A, CCL14, CCNE2, CCNJ, CCNJL, CCZ1, CD163L1, CD274, CD93, CDC14A, CDC34, CDCA4, CDCA7L, CDH2, CDK16, CDK17, CDK2AP1, CDK2AP2, CDK5R1, CDK7, CDKN2B, CDR2, CDYL2, CENPN, CENPX, CEP170, CEP89, CERK, CERS1, CFAP54, CFL1, CGREF1, CHCHD1, CHCHD2, CHCHD7, CHD7, CHMP6, CHPF2, CHRNA1, CHST14, CHST7, CIAO2B, CITED2, CKAP4, CLEC2B, CLINT1, CLPP, CLTC, CMC2, CMTM3, CMTM7, CNN2, CNOT9, CNPY2, COMTD1, COPA, COPB1, COPB2, COPE, COPG1, COPZ1, CORO1B, CORO7, COX4I1, COX7A2, COX8A, CPAP, CPSF6, CPT2, CPTP, CRACD, CRKL, CRLS1, CRYBG1, CSNK1E, CSNK1G1, CSNK1G2, CSNK2A2, CTBP1, CTBP2, CTHRC1, CTSB, CTTN, CTXN1, CXADR, CXCL1, CXorf38, CYRIA, DAB2, DAD1, DALRD3, DARS1, DCAF7, DCBLD1, DCTN5, DCUN1D5, DDA1, DDB1, DDX52, DENND10, DENR, DERA, DEXI, DGCR8, DGUOK, DHX32, DIAPH2, DIS3, DKK1, DLL4, DNAH11, DNAJC30, DNAJC5, DOCK4, DOT1L, DPCD, DPF1, DPF3, DPYSL4, DSN1, DTD1, DYNLT1, E2F1, E2F4, EAF1, ECHDC2, ECHS1, EDA, EDC4, EDEM1, EFNA4, EFNA5, EFNB3, EGFL7, EIF2B2, EIF2B3, EIF2S2, EIF4EBP1, EIF4H, EIF5A2, ELAPOR2, ELAVL1, ELMO3, ELOA, ELOB, EMC8, EMD, EMG1, ENC1, ENO1, ENTPD7, EPB41L2, EPHX4, EPOP, ERCC1, ERCC2, ERGIC1, ERO1A, ESM1, ESRRA, ETFA, ETV1, ETV4, ETV5, EVA1A, EWSR1, EXOC5, EXOSC9, EXTL3, F2R, F2RL1, FABP4, FABP5, FAH, FAM124B, FAM168B, FAM20C, FAM91A1, FANCE, FAR2, FARP2, FASTK, FASTKD5, FBXL19, FBXL2, FBXL6, FBXO41, FBXW9, FEN1, FEZ2, FGD4, FGF16, FHOD1, FIBP, FIGN, FIGNL1, FJX1, FKRP, FLT1, FNBP1L, FNDC10, FOCAD, FRMD4A, FRMD5, FRMD6, FSCN1, FUOM, FYN, G3BP2, GABPB1, GALE, GAN, GAS2L3, GBA2, GBE1, GBX2, GCAT, GCN1, GEMIN7, GFUS, GIMAP4, GIMAP8, GMFB, GNA11, GNB1, GNG11, GNL2, GNPNAT1, GORASP2, GPC2, GPI, GPR176, GPR3, GPSM1, GPT2, GPX1, GPX4, GPX8, GRAMD1C, GRAP, GRB10, GRINA, GSK3A, GTPBP2, GUCD1, HAGHL, HDAC3, HDHD5, HDLBP, HES6, HGH1, HGS, HHIP, HIC1, HLX, HMG20B, HMGA1, HMGA2, HMGN4, HMOX2, HNRNPAB, HNRNPF, HOMER3, HPDL, HPF1, HPS6, HS6ST2, HSDL1, HTR1B, HUS1, IAH1, IDH2, IGF2BP2, IL17D, INO80C, INPPL1, INSYN2B, INTS1, INTS11, IPMK, IPO9, IPPK, ISG20L2, ITGAV, ITGB1, ITPRIPL1, JAG2, JAK1, JMJD4, KATNB1, KCNC4, KCTD5, KDM1A, KDM2B, KIAA0040, KIAA0930, KIAA1191, KIAA1958, KIAA2013, KIFBP, KIT, KLC2, KLHDC3, KLHL23, KLHL25, KMT5A, KNOP1, KNTC1, KRT7, KRT80, KSR2, KYAT1, L3MBTL3, LACTB, LAMA2, LAMA4, LAMC1, LCMT2, LIMD1, LIMK1, LMNB2, LONP1, LONRF3, LOXL2, LRCH1, LRRC14, LRRC20, LRRC3, LRRC42, LRRC45, LRRC59, LSM14B, LSM7, LXN, LYPLA1, LYPLA2, MACIR, MAD2L1BP, MAD2L2, MAML3, MAN2A1, MAP1S, MAP2K1, MAP4K4, MAP7D3, MAPRE1, MARCKS, MAVS, MBD2, MBD3, MCAM, MCRIP2, ME3, MED14, MED17, MED19, MED22, MED8, MERTK, METTL26, MEX3A, MEX3B, MEX3D, MFHAS1, MGAT4B, MGAT5B, MGLL, MICB, MICOS13, MIEF1, MINAR1, MKRN2, MLLT11, MMP10, MMS19, MNAT1, MOGS, MORF4L2, MOSPD3, MPG, MPHOSPH6, MPI, MPP4, MPST, MRGBP, MRM2, MRPL14, MRPL15, MRPL16, MRPL17, MRPL23, MRPL41, MRPL55, MRPS17, MRPS21, MRPS34, MSANTD3, MSH6, MSL3, MSTO1, MT1E, MTHFD2, MTMR4, MTPN, MTRFR, MTX2, MUS81, MYDGF, MYL12A, MYL6B, MYO10, MYO19, MYO1B, MYO1E, MYO6, MZT1, MZT2A, MZT2B, N4BP3, NAA30, NAA40, NAA50, NACC1, NAGLU, NAP1L4, NAT14, NAV1, NCAPH2, NCDN, NCKIPSD, NCS1, NDST1, NDUFA1, NDUFA11, NDUFAF3, NDUFB7, NDUFB8, NECAP2, NEDD1, NEDD8, NEK10, NELFB, NES, NF2, NFE2L3, NFRKB, NHSL1, NIBAN2, NICOL1, NIPA1, NIPSNAP1, NKIRAS2, NLN, NMB, NME4, NMRAL1, NMRK1, NMT2, NOSIP, NOTCH4, NOX4, NR2F1, NR5A2, NRARP, NRIP3, NRP1, NRSN2, NSUN5, NT5DC2, NT5DC3, NTMT1, NTN4, NUBP2, NUDCD3, NUDT16L1, NUDT22, NUMB, NUMBL, NUP58, OAT, OCIAD2, OGFRL1, OPN3, ORAI2, OSBPL10, OST4, OSTC, OSTF1, OTUD3, OXSR1, P3H1, P3H4, P4HA2, P4HA3, P4HB, PACSIN3, PAFAH1B2, PALD1, PANX1, PANX2, PAQR4, PARP4, PCBP4, PCDH10, PCNX2, PCNX3, PCSK1, PCYT2, PDCD1LG2, PDE7A, PDGFB, PDGFRL, PDP1, PEG10, PFDN1, PFKP, PFN1, PFN2, PGAM1, PGAP6, PGBD1, PGF, PGK1, PGM3, PHB2, PHETA2, PHEX, PHGDH, PHKG2, PI4K2A, PI4K2B, PIAS4, PIGW, PIH1D1, PIN1, PJA1, PKIA, PKIG, PKMYT1, PKN1, PLCB1, PLEKHA8, PLEKHJ1, PLIN3, PLOD1, PLOD2, PLS3, PLXNA3, PMF1, PMM2, PMPCA, PNMA2, POLD1, POLE, POLR2C, POLR2E, POMK, PPIF, PPP1CA, PPP1R14B, PPP2CA, PPP2CB, PPP2R2A, PPP4C, PRDM4, PRDX4, PRDX5, PRKACB, PRKRA, PRMT1, PROB1, PRPS1, PRPSAP1, PRRC2A, PRSS23, PRXL2A, PSEN2, PSMD13, PSMD7, PSMD9, PSMG3, PTBP1, PTPN1, PTPRD, PTPRE, PTPRK, PTRH2, PUF60, PXDN, PYCR1, PYCR3, QNG1, QPCTL, RAB1B, RAB35, RAB38, RAB3B, RAB5C, RABL6, RAC3, RAD51D, RAI14, RALA, RALB, RALGPS2, RANGAP1, RARB, RASA2, RASA3, RASSF2, RBM12, RBM15, RBM3, RBX1, RCC1L, RCC2, RCN1, RCN3, RDX, REPIN1, REXO2, RFNG, RFTN1, RFXANK, RGCC, RGL1, RHOBTB3, RHOT2, RHPN2, RIC8A, RICTOR, RIPK2, RNASEH1, RNF121, RNF126, RNF144A, RNF144B, RNF187, RNF19A, RNF220, RNF25, RNF4, RNPS1, ROBO4, ROMO1, RPL27, RPL39L, RPLP1, RPS17, RPS19BP1, RPS2, RPS7, RPUSD2, RTN4, RUNX1, S100A16, S1PR3, SAE1, SCAF1, SCAND1, SCN5A, SCRN1, SCYL1, SEC13, SEC14L1, SEC22B, SEC23A, SEC23IP, SEC24C, SEC24D, SEC31A, SEC61A1, SEC61B, SEC61G, SELENOH, SELENOO, SEMA3G, SEMA4G, SEMA6B, SENP5, SERPINB8, SFXN1, SFXN2, SGTA, SGTB, SH3TC1, SHISA3, SHLD2, SHPK, SHTN1, SIRAL1, SLC17A9, SLC19A1, SLC1A1, SLC25A10, SLC25A14, SLC25A20, SLC25A22, SLC25A24, SLC25A32, SLC25A43, SLC29A4, SLC2A8, SLC35B2, SLC35E3, SLC35F2, SLC38A1, SLC39A13, SLC43A2, SLC43A3, SLC4A7, SLC52A2, SLC7A6OS, SLC9A5, SLFN12, SLX4, SLX9, SMAD1, SMARCA4, SMARCA5, SMARCC1, SMIM12, SMPD4, SMS, SMURF2, SNAP23, SNAPC2, SNAPC4, SND1, SNF8, SNRNP200, SNRPA, SNRPB, SNX11, SNX22, SOX12, SOX17, SOX4, SPATS2, SPDL1, SPHK1, SPHK2, SPOCD1, SPRING1, SPRY4, SPTBN2, SRGAP2, SRI, SRP54, SRRM3, SRSF3, SRSF9, SS18L2, SSR2, SSR3, STARD13, STARD3NL, STC2, STK10, STK17A, STUB1, STX12, STX3, STX6, SUPT20H, SURF4, SUSD1, SYCE1L, SYNGR3, SYT1, TADA3, TAF5L, TAF9, TANK, TAX1BP3, TBC1D24, TBC1D4, TCF12, TCF3, TENT4A, TFPT, TFRC, TGFB1I1, TGFBR2, TGFBRAP1, THBS1, THOC6, TIGD5, TIMM17A, TIMM22, TLCD3A, TM2D2, TM4SF18, TM9SF1, TMED2, TMED3, TMED4, TMEM11, TMEM120B, TMEM132A, TMEM156, TMEM165, TMEM177, TMEM203, TMEM222, TMEM237, TMEM250, TMUB1, TNFRSF10B, TNFRSF10C, TNFRSF10D, TNFRSF12A, TNFSF18, TNPO1, TOR2A, TOX2, TP53, TP53RK, TPD52L2, TPGS2, TPI1, TPRN, TRABD, TRAF2, TRAF3, TRAF7, TRAPPC1, TRIM16, TRIM24, TRIM27, TRIM37, TRNAU1AP, TRPC4AP, TSC22D4, TSPAN13, TSPAN15, TSPAN17, TSPO, TST, TTC13, TTF1, TTLL5, TTYH3, TUBA1A, TUBB, TUBB6, TUSC3, TXNL4A, TXNRD2, UACA, UAP1, UBE2D2, UBE2J1, UBE2N, UBE2S, UBE3C, UBL4A, UBL5, UBTD1, UGDH, UHRF1, ULK3, UNC13B, UQCC5, UQCR11, UQCRQ, UROD, USP13, USP22, USP31, USP46, USP48, UXS1, VDAC2, VEPH1, VOPP1, VPS25, VPS33B, VRK1, WASF3, WASHC4, WDR1, WDR54, WDR90, WFS1, WIPI1, XPOT, XXYLT1, XYLT2, YDJC, YEATS2, YIF1A, YKT6, ZBED4, ZBTB45, ZCCHC17, ZDHHC12, ZFP64, ZMYND19, ZNF207, ZNF22, ZNF229, ZNF267, ZNF416, ZNF48, ZNF526, ZNF587, ZNF618, ZNF669, ZNF771, ZNF775, ZSWIM6

Column: elife-81370-supp5.xlsx-cord_up_flow_dow-Unnamed_0
Genes (596): AAR2, AASS, ABAT, ABCA1, ABHD14B, ABLIM1, ACAD10, ACADS, ACBD3, ACER2, ACSM3, ACTR1B, ADCY6, ADSS1, AGA, AGL, AGO4, AIG1, AKT3, ALG13, ALKBH7, AMOT, AMOTL2, ANKMY1, ANKRD37, ANKRD50, ANKRD6, ANTXR1, APBA1, APCDD1, ARHGAP1, ARHGAP12, ARHGAP28, ARHGEF26, ARHGEF37, ARHGEF9, ARID3B, ARL5A, ARL8A, ARLN, ARMH4, ARSB, ARSD, ARSG, ASH2L, ATOSA, ATP7A, ATP7B, ATRN, ATXN1, AUTS2, AXIN2, B2M, B4GALT4, BACE2, BACH1, BACH2, BBLN, BCL2, BCL2L11, BCL2L2, BCOR, BCR, BET1L, BICRA, BLCAP, BMP2, BMP4, BMP6, BMX, BNIP2, BNIP3L, BRSK2, BSDC1, BTD, C1orf198, C1orf52, C3orf62, CACNA1H, CADM4, CALD1, CAMTA1, CARD16, CASP1, CBLB, CBX4, CCDC149, CCDC24, CCDC57, CCDC80, CCL2, CCN1, CCN2, CD200, CD34, CD36, CD83, CD99L2, CDC42EP5, CDK13, CDKN1C, CFAP410, CHD2, CHD6, CHMP4B, CHSY3, CIMAP1B, CIRBP, CISH, CLASP1, CLCF1, CLN8, CMPK2, CNOT6L, CNTNAP3, CNTRL, COG3, COG6, COG7, COL21A1, COL4A1, COLEC12, CPXM1, CREB3L2, CRIM1, CSGALNACT2, CSNK1D, CSRNP1, CTDSP2, CTNNB1, CTSO, CTSS, CTSZ, CXCL11, CXCL3, CYP27A1, CYSLTR2, DACT3, DCAF16, DCUN1D3, DDX5, DENND2B, DENND3, DENND5B, DGCR2, DIP2C, DLC1, DMPK, DNAAF9, DNAL1, DOCK1, DOCK9, DUSP6, DUSP8, EDC3, EDN1, EFCAB14, EFEMP1, EFNA1, EGR1, EHD3, EIF2AK3, EMILIN2, EML3, ENG, ENO3, ENPP2, EPN2, ERF, ERG, ERLEC1, ETFBKMT, ETNK2, ETV6, EVI2B, EXOC6, EXT1, FAM114A2, FAM117B, FAM174A, FAM234B, FAT4, FBH1, FBLN1, FBXL14, FBXL17, FBXO32, FBXO4, FCGRT, FGFRL1, FHIP2B, FHL1, FILIP1, FKBP1A, FKBP9, FLNB, FLOT2, FNDC3B, FOXO1, FREM1, FZD1, FZD8, GAB2, GABARAPL1, GABARAPL2, GADD45B, GALNT15, GALNT18, GASK1B, GBP2, GCA, GMCL1, GOLGA2, GPATCH2L, GPATCH8, GPR107, GPR137B, GPR146, GPR155, GPR161, GRAMD1A, GRIK4, GRK2, GRK5, GUCY1A2, H1-10, H6PD, HDAC4, HDAC7, HEMK1, HERC1, HES1, HEXA, HGSNAT, HIF1AN, HIPK1, HIVEP1, HMCN2, HNMT, HOOK3, HOXA10, HOXB2, HP1BP3, HSPG2, ID2, ID3, IDS, IER3, IFT122, IGF1R, IGSF8, IL1RAP, IL3RA, ING1, INHBA, INSIG2, INTU, IRS2, IST1, ITM2C, ITPKC, JARID2, JUN, JUNB, KAZALD1, KCNJ15, KDM3A, KDM5A, KDM6B, KIAA0319L, KIAA1328, KLF6, KLHDC2, KLHDC8B, KLHL20, KLHL26, KRABD5, LAMB1, LBH, LCAT, LCORL, LDAF1, LDLRAD2, LDLRAD3, LEPROT, LEPROTL1, LIMCH1, LMBR1L, LONRF1, LPCAT2, LRIG1, LRMDA, LRRC32, LRRC70, LSAMP, LYPD6, MAFF, MAFK, MAGED2, MAGEE1, MAGI1, MAML2, MAN2B1, MAN2B2, MAP1LC3A, MAP3K13, MAP3K3, MAP3K7CL, MAP4K3, MARK1, MARVELD2, MAST4, MCEE, MECOM, MED12, MED30, MEF2D, MEGF6, MFGE8, MIDN, MLF1, MLLT6, MOAP1, MOB3C, MOV10L1, MRTFB, MS4A6A, MSR1, MTMR10, MTSS1, MTUS1, MXI1, MYADM, MYCBP2, MYO1D, MYO1F, N4BP1, NAALADL2, NALCN, NALF1, NCSTN, NDEL1, NEK6, NEXN, NFATC2, NFIC, NHS, NINL, NLK, NLRC3, NLRX1, NOCT, NOP53, NOXA1, NR1D2, NT5C2, NUAK1, NUAK2, NUDT3, NXPH3, OCLN, OFD1, OLFML3, OS9, OSBPL2, OTUD5, PABPC4L, PAIP2, PALMD, PAM, PARP16, PATJ, PBLD, PCDH18, PCK2, PCMTD2, PDE1C, PDE4B, PDE5A, PDE6B, PDGFC, PDGFD, PDK3, PDLIM1, PDZD2, PECAM1, PGAP3, PHF10, PHKA2, PHKB, PIBF1, PJA2, PKP4, PLD3, PLEKHA5, PLEKHG2, PLPP5, PLSCR1, POFUT4, PPARA, PPM1H, PPM1K, PPM1M, PPP1R15A, PPP1R15B, PPP1R3B, PPP2R5A, PPP3CA, PRKAB1, PRKD1, PRKG1, PRPF40B, PRSS12, PSAP, PSKH1, PTK7, PTPN21, PTPRN2, PTPRS, PXDC1, R3HDM4, RAB11FIP1, RAB20, RANBP17, RARS2, RASAL2, RASD1, RASSF4, RBM24, RBM4, RERE, REXO5, RFX2, RGS3, RHOB, RLF, RNASET2, RND1, RPL10, RPL15, RPL3, RPS6KA2, RPS6KA5, RRBP1, RSAD2, RUNDC1, RUSF1, SAMD12, SAMD4A, SAMD9L, SBNO2, SCAI, SDC4, SDE2, SEC63, SELE, SELENOP, SELENOS, SEMA6D, SERTAD3, SERTAD4, SGIP1, SH3BP4, SHF, SHROOM3, SIPA1L2, SIRPB2, SLC11A2, SLC1A4, SLC22A23, SLC25A4, SLC2A1, SLC2A10, SLC35E1, SLC35H1, SLC37A3, SLC38A10, SLC39A9, SLC44A5, SLC45A4, SLC46A1, SLC66A2, SMARCA1, SMOC1, SNX30, SOD2, SORBS2, SPECC1, SPTY2D1, SRSF5, STAMBP, STX11, SUCO, SULT1C4, SUMF1, SVIL, SYDE2, SYNGR2, SYVN1, TACSTD2, TAF10, TAF7, TBC1D15, TBC1D8B, TBC1D9B, TCEA2, TCEAL3, TCF7, TEF, TGFBR1, TGOLN2, TIAM2, TIMP3, TLE2, TMCC2, TMEM128, TMEM134, TMEM135, TMEM140, TMEM170B, TMEM184A, TMEM185A, TMEM204, TMEM216, TMEM231, TMEM254, TMEM268, TMEM98, TNFRSF21, TPBG, TPD52, TPM1, TPRG1L, TRAF1, TRAF5, TRAPPC12, TRAPPC6A, TRIM44, TRO, TSC22D2, TSPAN31, TTC3, UGCG, ULK2, USE1, USP11, USP19, USP27X, UVRAG, VGLL3, VLDLR, VMP1, VPS13C, VPS51, VPS9D1, VWF, WIPF1, WSB1, WWP1, XBP1, XPA, XYLT1, YIPF2, YIPF6, YPEL1, YPEL2, YPEL3, YPEL5, ZBED6, ZBTB34, ZBTB37, ZBTB42, ZCCHC14, ZDBF2, ZDHHC14, ZDHHC23, ZFAND5, ZFP36, ZNF12, ZNF138, ZNF292, ZNF329, ZNF346, ZNF365, ZNF395, ZNF462, ZNF516, ZNF532, ZNF559, ZNF653, ZNF70, ZNF704, ZNF791, ZNF792, ZNF827, ZSWIM4

Column: elife-81370-supp5.xlsx-cord_down_flow_up-Unnamed_0
Genes (117): ABLIM3, ACAT1, ADAMTS4, ADAMTS9, ADAMTSL1, ADGRG1, AKR1B1, ANPEP, ASTN2, ATP11C, ATP6V1D, BCAR3, BIN1, CAMK1, CAPN2, CARD6, CCDC34, CD320, CDC25B, CDC42EP2, CEP295, CFAP20DC, CHST11, CLCN5, COL13A1, COPS8, CORO6, CYP1A1, DRAM1, EFHD2, EFNB1, EHMT2, ELMOD1, EPS8L2, EXOSC5, FRMD8, G6PD, GCKR, GGT5, GSDMC, H2AC11, H2AC25, H2AC6, H2BC11, H2BC12, H2BC21, H2BC5, H3C10, H4C8, HOXB5, HPCAL1, HPSE, HSPH1, HYCC1, IFT22, IGFBP6, ITPR3, KRTCAP2, LAMB3, LMO7, LRRC8D, LYAR, MELTF, MRM1, MRPL9, MYLK2, NAGA, NDE1, NECTIN1, NOB1, NQO1, NRM, OAF, OSGIN1, P2RY2, PANK2, PEDS1, PELO, PHLDA3, PLAT, PLCB3, PLEK2, PLOD3, PNPO, PRRX1, RAC2, RASGRP3, RCC1, S100A2, S100A6, SCARB1, SCD, SCUBE1, SEMA3D, SHISA2, SLC25A19, SLC29A1, SLC35E4, SMAGP, SOAT1, SPATA18, SREBF2, ST6GALNAC4, STC1, STRIP2, SYNJ2, TACC2, TEAD4, TKT, TMEM106C, TMEM171, TRIM25, TRIM7, TRNP1, TUSC2, ZNF185, ZNF589
